Source: Rummagene, which extracts columns of genes from supplementary tables. Genes are given as human symbols even where the study used another organism, and not in the table's order.

Genes (5): ERBIN, OCA2, PRKN, SRC, ST3GAL1
Column: v1.xml-Table_3-Genea

Paper: PMC4873347
